Gene lists read by software from the paper's tables and supplementary files (Rummagene). Names were converted to human gene symbols, whatever the organism studied; row order is not kept.

Genes (301): ABCB11, AKT1, AKT2, AKT3, ALK, APC, AR, ARHGAP35, ARHGEF12, ARID1A, ARID1B, ASXL1, ATM, ATR, ATRX, AURKA, AURKB, AXIN2, AXL, BABAM1, BABAM2, BARD1, BCL11B, BCL2, BCL2L12, BCL6, BCOR, BCORL1, BLM, BMPR1A, BRAF, BRCA1, BRCA2, BRD3, BRIP1, CANX, CARD11, CASP8, CBFA2T3, CBL, CBLB, CCND3, CCNE1, CD274, CDC73, CDH1, CDH4, CDKN1B, CDKN1C, CDKN2A, CHEK1, CHEK2, CIC, CIITA, COL7A1, CRLF2, CRTC2, CTCF, CTNNA1, CUX1, CYLD, DDB2, DDR2, DICER1, DIS3, DIS3L2, DMD, DNMT3A, DOCK8, EED, EGFR, EGLN1, EME1, EP300, ERBB2, ERBB3, ERBB4, ERCC2, ERCC3, ERCC4, ERCC5, ERCC6, ESR1, ETV1, ETV5, ETV6, EWSR1, EXT1, EZH2, FAAP100, FAAP20, FAH, FAN1, FANCA, FANCB, FANCC, FANCD2, FANCE, FANCF, FANCG, FANCM, FAT1, FBXW7, FGFR1, FGFR2, FGFR3, FGFR4, FKBP9, FLT1, FLT3, FLT4, GALNT12, GATA2, GATA3, GATA6, GBA1, GEN1, GLI1, GLI2, GLI3, GNAS, GPC3, GSTM5, H3-3A, HABP2, HMBS, HNF1A, HOXB13, HRAS, ID3, IDH2, IGF1R, IKZF1, IL7R, INSRR, ITK, JAK1, JAK2, JAK3, JAZF1, KAT6A, KAT6B, KCNQ1, KDM5A, KDM6A, KDM6B, KDR, KIT, KLF2, KLF4, KMT2A, KMT2D, KRAS, LEF1, LIG4, MAP2K1, MAP2K2, MAP3K1, MCL1, MDM4, MECOM, MED12, MET, MGA, MITF, MPL, MSH6, MTA1, MTOR, MUS81, MUTYH, MYB, MYBL1, MYC, MYCN, NBN, NECTIN4, NEIL2, NEIL3, NF1, NF2, NFE2L2, NFKBIA, NFKBIZ, NKX2-1, NOTCH1, NOTCH2, NOTCH3, NRAS, NRG1, NSD1, NSD2, NSD3, OGG1, PALB2, PAX5, PAXIP1, PBRM1, PDGFRA, PDGFRB, PHF6, PIK3C2B, PIK3R1, PMS1, PMS2, POLB, POLD1, POLE, POLH, POLQ, PPARG, PPM1D, PRDM1, PRF1, PRKDC, PRKN, PRPF40B, PTCH1, PTEN, PTK2B, PTPN11, PTPN14, RAD21, RAD50, RAD51, RAD52, RAD54B, RAF1, RARA, RASA1, RB1, RBBP8, RBL2, RECQL4, RET, RHBDF2, RHOT1, RHPN2, RICTOR, RIF1, RINT1, RNF43, ROS1, RPTOR, RUNX1, SDHA, SDHAF2, SDHB, SDHC, SDHD, SETBP1, SETD2, SF3B1, SH2B3, SLC25A13, SLX4, SMAD4, SMARCA4, SMARCB1, SMARCE1, SMC1A, SS18, STAG2, STAT6, SUFU, SUZ12, TAL2, TCF3, TCF7L1, TDG, TET1, TET2, TFE3, TLX3, TMEM127, TMPRSS2, TNFAIP3, TOPBP1, TP53, TRAF3, TRAF7, TRIM37, TSC1, TSC2, TSHR, U2AF1, UIMC1, UROD, USP28, USP8, VEGFA, WRN, WT1, XPC, XPO1, XRCC1, XRCC4, XRCC5, ZNF217, ZNF708, ZNRF3
Column: NIHMS944706-supplement-Table_S2.xlsx-Table_S2-Unnamed_9
Caption: Using targeted exon sequencing of T-ALL diagnostic clinical specimens (Supplementary Tables 1 and **2**)

Genes (274): ABL1, AKT1, AKT2, AKT3, ALK, ALOX12B, APC, AR, ARAF, ARID1A, ARID1B, ARID2, ASXL1, ATM, ATRX, AURKA, AURKB, AXL, B2M, BAP1, BCL2, BCL2L1, BCL2L12, BCL6, BCOR, BCORL1, BLM, BMPR1A, BRAF, BRCA1, BRCA2, BRD4, BRIP1, BUB1B, CARD11, CBL, CBLB, CCND1, CCND2, CCND3, CCNE1, CD274, CD58, CD79B, CDC73, CDH1, CDK1, CDK2, CDK4, CDK5, CDK6, CDK9, CDKN1A, CDKN1B, CDKN1C, CDKN2A, CDKN2B, CDKN2C, CEBPA, CHEK2, CIITA, COP1, CREBBP, CRKL, CRLF2, CRTC1, CRTC2, CTNNB1, CUX1, CYLD, DDB2, DDR2, DICER1, DIS3, DMD, DNMT3A, EGFR, EP300, EPHA3, EPHA5, EPHA7, ERBB2, ERBB3, ERBB4, ERCC2, ERCC3, ERCC4, ERCC5, ESR1, ETV1, ETV4, ETV5, ETV6, EWSR1, EXT1, EXT2, EZH2, FANCA, FANCC, FANCD2, FANCE, FANCF, FANCG, FAS, FBXW7, FGFR1, FGFR2, FGFR3, FGFR4, FH, FKBP9, FLCN, FLT1, FLT3, FLT4, GATA3, GATA4, GATA6, GLI1, GLI2, GLI3, GNA11, GNAQ, GNAS, GPC3, GSTM5, H3-3A, HNF1A, HRAS, ID3, IDH1, IDH2, IGF1R, IKZF1, IKZF3, JAK2, JAK3, KDM6A, KDM6B, KDR, KIT, KMT2A, KRAS, LMO1, LMO2, LMO3, MAP2K1, MAP2K4, MAP3K1, MAPK1, MCL1, MDM2, MDM4, MECOM, MEF2B, MEN1, MET, MITF, MLH1, MPL, MSH2, MSH6, MTOR, MUTYH, MYB, MYBL1, MYC, MYCL, MYCN, MYD88, NBN, NF1, NF2, NFE2L2, NFKBIA, NFKBIZ, NKX2-1, NOTCH1, NOTCH2, NPM1, NRAS, NTRK1, NTRK2, NTRK3, PALB2, PAX5, PDCD1LG2, PDGFRA, PDGFRB, PHF6, PHOX2B, PIK3C2B, PIK3CA, PIK3R1, PIM1, PMS1, PMS2, PNRC1, PRAME, PRDM1, PRF1, PRKAR1A, PRKCI, PRKCZ, PRKDC, PRKN, PRPF40B, PRPF8, PSMD13, PTCH1, PTEN, PTK2, PTPN11, RAD21, RAF1, RARA, RB1, RBL2, REL, RET, RHPN2, ROS1, RPL26, RUNX1, SBDS, SDHAF2, SDHB, SDHC, SDHD, SETBP1, SETD2, SF1, SF3B1, SH2B3, SMAD2, SMAD4, SMARCA4, SMARCB1, SMC1A, SMC3, SMO, SOCS1, SOX2, SOX9, SRC, SRSF2, STAG1, STAG2, STAT3, STAT6, STK11, SUFU, SUZ12, SYK, TCF3, TCF7L1, TCF7L2, TENT5C, TERT, TET2, TNFAIP3, TP53, TSC1, TSC2, U2AF1, VHL, WRN, WT1, XPA, XPC, XPO1, ZNF217, ZNF708, ZRSR2
Column: NIHMS944706-supplement-Table_S3.xlsx-Table_S3-Supplemental_Table_3_Genes_whose_protein-coding_exons_were_sequenced_in_each_targeted_exon_sequencing_cohort

Genes (445): ABCB11, ABL1, ABRAXAS1, ACVR1, AKT1, AKT2, AKT3, ALK, APC, AR, ARAF, ARHGAP35, ARHGEF12, ARID1A, ARID1B, ARID2, ASXL1, ATM, ATR, ATRX, AURKA, AURKB, AXIN2, AXL, B2M, BABAM1, BABAM2, BAP1, BARD1, BCL11B, BCL2, BCL2L1, BCL2L12, BCL6, BCOR, BCORL1, BLM, BMPR1A, BRAF, BRCA1, BRCA2, BRCC3, BRD3, BRD4, BRIP1, BUB1B, CALR, CARD11, CASP8, CBFA2T3, CBFB, CBL, CBLB, CCND1, CCND2, CCND3, CCNE1, CD274, CD79B, CDC73, CDH1, CDH4, CDK12, CDK4, CDK6, CDK8, CDKN1A, CDKN1B, CDKN1C, CDKN2A, CDKN2B, CDKN2C, CEBPA, CHEK1, CHEK2, CIC, CIITA, COL7A1, CREBBP, CRKL, CRLF2, CRTC1, CSF3R, CTCF, CTLA4, CTNNA1, CTNNB1, CUX1, CXCR4, CYLD, DAXX, DCLRE1C, DDB1, DDB2, DDR2, DICER1, DIS3, DIS3L2, DKC1, DMC1, DNMT3A, DOCK8, EED, EGFR, EGLN1, ELANE, ELOC, EME1, ENG, EP300, EPCAM, ERBB2, ERBB3, ERBB4, ERCC1, ERCC2, ERCC3, ERCC4, ERCC5, ERCC6, ERG, ESR1, ETV1, ETV4, ETV5, ETV6, EWSR1, EXO1, EXT1, EXT2, EZH2, FAH, FAN1, FANCA, FANCB, FANCC, FANCD2, FANCE, FANCF, FANCG, FANCI, FANCL, FANCM, FAS, FAT1, FBXW7, FGFR1, FGFR2, FGFR3, FGFR4, FH, FLCN, FLT1, FLT3, FLT4, FOXA1, FOXL2, FUS, GALNT12, GATA2, GATA3, GATA4, GATA6, GBA1, GEN1, GLI1, GLI2, GLI3, GNA11, GNAQ, GNAS, GPC3, GREM1, H3-3A, H3-3B, H3C2, H3C3, HABP2, HELQ, HFE, HMBS, HNF1A, HOXB13, HRAS, ID3, ID4, IDH1, IDH2, IGF1R, IGF2, IKZF1, IL7R, ITK, JAK1, JAK2, JAK3, JAZF1, KAT6A, KAT6B, KCNQ1, KDM5A, KDM5C, KDM6A, KDM6B, KDR, KEAP1, KIF1B, KIT, KLF2, KLF4, KLLN, KMT2A, KMT2D, KRAS, LEF1, LIG4, LMO1, LMO2, MAF, MAFB, MAP2K1, MAP2K2, MAP2K4, MAP3K1, MAPK1, MAX, MBD4, MCL1, MCM8, MDM2, MDM4, MECOM, MED12, MEF2B, MEN1, MET, MGA, MITF, MLH1, MLH3, MPL, MRE11, MSH2, MSH6, MTA1, MTAP, MTOR, MUS81, MUTYH, MYB, MYBL1, MYC, MYCL, MYCN, MYD88, NBN, NECTIN4, NEIL1, NEIL2, NEIL3, NF1, NF2, NFE2L2, NFKBIA, NFKBIE, NFKBIZ, NKX2-1, NKX3-1, NOTCH1, NOTCH2, NOTCH3, NPM1, NR0B1, NRAS, NRG1, NSD1, NSD2, NSD3, NT5C2, NTHL1, NTRK1, NTRK2, NTRK3, OGG1, PALB2, PAX5, PAXIP1, PBRM1, PDCD1LG2, PDGFRA, PDGFRB, PHF6, PHOX2B, PIK3C2B, PIK3CA, PIK3R1, PIM1, PML, PMS1, PMS2, PNKP, POLB, POLD1, POLE, POLH, POLQ, POT1, PPARG, PPM1D, PPP2R1A, PRDM1, PRF1, PRKAR1A, PRKCI, PRKDC, PRKN, PRSS1, PTCH1, PTCH2, PTEN, PTK2B, PTPN11, PTPN14, QKI, RAC1, RAD21, RAD50, RAD51, RAD51C, RAD51D, RAD52, RAD54B, RAF1, RARA, RASA1, RB1, RBBP8, RBM10, RECQL4, REL, RELA, RET, RHBDF2, RHEB, RHOA, RHOH, RHOT1, RICTOR, RIF1, RINT1, RIT1, RNF43, RNF8, ROS1, RPA1, RPTOR, RSPO2, RSPO3, RUNX1, RUNX1T1, SBDS, SDHA, SDHAF2, SDHB, SDHC, SDHD, SERPINA1, SETBP1, SETD2, SF3B1, SH2B3, SH2D1A, SLC25A13, SLC34A2, SLX1A, SLX1B, SLX4, SMAD2, SMAD4, SMARCA4, SMARCB1, SMARCE1, SMC3, SMO, SOCS1, SOS1, SOX2, SOX9, SPOP, SRSF2, SRY, SS18, STAG2, STAT3, STAT6, STK11, SUFU, SUZ12, TAL1, TAL2, TCF3, TCF7L2, TDG, TENT5C, TERT, TET1, TET2, TFE3, TLX3, TMEM127, TMPRSS2, TNFAIP3, TOPBP1, TP53, TP53BP1, TRAF3, TRAF7, TRIM37, TSC1, TSC2, TSHR, U2AF1, UBE2T, UIMC1, UROD, USP28, USP8, VEGFA, VHL, WAS, WRN, WT1, XPA, XPC, XPO1, XRCC1, XRCC2, XRCC3, XRCC4, XRCC5, XRCC6, YAP1, ZNF217, ZNRF3, ZRSR2
Column: NIHMS944706-supplement-Table_S3.xlsx-Table_S3-Unnamed_1

Genes (5): GLI1, GLI2, GLI3, PTCH1, SUFU
Column: NIHMS944706-supplement-Table_S1.xlsx-Table_S1-Unnamed_7
Caption: Using targeted exon sequencing of T-ALL diagnostic clinical specimens (**Supplementary Tables 1**)

Paper: PMC6148437
